Paper: PMC4506227
Gene lists read by software from the paper's tables and supplementary files (Rummagene). Names were converted to human gene symbols, whatever the organism studied; row order is not kept.

Column: v1.xml-Table_4-NCF_Test_Pathway
Genes (20): UBE2B PPARD MGMT DRD1 NEIL3 HUS1 XRCC5 EGFR MSR1 IGF1R ABCC1 DAOA RTEL1 TANK PPARG SLC22A3 IL16 WRN GSR MAP3K7
